Paper: PMC8409406
Gene lists read by software from the paper's tables and supplementary files (Rummagene). Names were converted to human gene symbols, whatever the organism studied; row order is not kept.

Column: CAS-112-3585-s001.doc-2-Table_S3_Eleven_differentially_expressed_genes_between_R-CHOP_sensitive_and_resistant_patients; CAS-112-3585-s001.doc-2-Table_S3_Eleven_differentially_expressed_genes_between_R-CHOP_sensitive_and_resistant_patients_1
Caption: Mix (Vazyme) and LightCycler 480 (Roche) in a two‐step qRT‐PCR. The specific primers (Table **S1**)  Supplementary Material  Click here for additional data file
Genes (11): GPR25, PDK4, B3GNT5, COL3A1, SEMA3G, PLAU, PFKFB3, RGS13, CCL19, APOC1, TRIB2
